Paper: PMC3430561
Source: Rummagene, which extracts columns of genes from supplementary tables. Genes are given as human symbols even where the study used another organism, and not in the table's order.

Column: 1752-0509-6-90-S1.xlsx-TarBase_data_scored-Gene_ID
Caption: in the TarBase (version 5) dataset of experimentally validated miRNA binding sites (Additional file **1**)  Additional file 1supplementary_tables.xlsx. This file contains source data, additional graphs, and calculated values for this work in 15 Excel sheets: Text-mining data, text mining by eggNOG categories, text mining by GO categories, TarBase scoring system, TarBase data scored, TarBase score vs.TF enrichment, TarBase by eggNOG categories, TarBase by GO categories, predicted miRNA targets by eggNOG categories, predicted miRNA targets by GO categories, transcription factor binding site density distributions, human network 3-element motifs, mouse network 3-element motifs, human enriched loops, mouse enriched loops  Click here for file
Genes (723): ABCF2, ABCG2, ABHD10, ABHD11, ABHD5, ACAA2, ACP2, ACTG1, ACTR8, ACVR1B, ADAM9, ADAR, ADGRG1, ADIPOR2, ADPGK, ADSS2, AGMAT, AGO3, AGRN, AGTR1, AHR, AHRR, AK2, AKAP8, ALDH9A1, AMIGO2, ANAPC1, ANKFY1, ANKIB1, ANKRD27, ANKRD29, ANP32B, ANPEP, ANXA2, AP1M2, AP2A1, AP3B1, AP3D1, APEX2, API5, ARCN1, ARF3, ARF4, ARFIP1, ARFIP2, ARHGDIA, ARHGEF1, ARHGEF18, ARHGEF3, ARID1A, ARID2, ARID4B, ARL10, ARL5B, ARPC1B, ASH2L, ATAD3B, ATAT1, ATG3, ATG9A, ATP2A2, ATP6V0A1, ATP6V0E1, ATP6V1C1, ATP6V1F, ATRX, AURKB, AXL, B4GALT1, BACE1, BACH1, BAZ1A, BCKDHB, BCL2, BCL6, BDNF, BET1, BLCAP, BLOC1S6, BRI3BP, BRPF3, BTG3, C1QBP, C1orf56, CA12, CACNA2D1, CALCOCO2, CAMTA1, CAND1, CAP1, CAPG, CARHSP1, CAV1, CBFB, CCN1, CCN2, CCNA1, CCND1, CCNG1, CCNT2, CD164, CD59, CD83, CDC14B, CDCA7, CDCP1, CDIPT, CDK14, CDK4, CDK5RAP1, CDK5RAP3, CDK6, CDKAL1, CDKN1A, CDKN1B, CDKN1C, CDKN2A, CEBPB, CEMIP2, CEP72, CERS2, CFL2, CHAF1A, CHD1, CHMP2A, CHORDC1, CHST11, CHST14, CHSY1, CIAO2A, CLCN3, CLDN1, CLOCK, CNOT9, COIL, COL15A1, COL1A1, COL1A2, COL3A1, COL4A1, COL4A2, COMMD9, CORO1C, CPNE3, CPNE8, CPOX, CREB3L2, CSDE1, CSF1, CSNK1D, CSRP1, CTDSP1, CTDSP2, CTNNB1, CTNND1, CTSC, CUL4B, CXCL12, CYP1B1, CYP51A1, DCAF7, DCTD, DDX5, DEPDC1, DFFB, DHCR24, DHX15, DHX40, DHX57, DLL1, DMTF1, DNAJB1, DNAJB4, DNAJC1, DNAJC19, DNAJC25, DNM2, DNMT3A, DNMT3B, DOCK5, DOCK7, DPP7, DSG2, DSP, DTD1, DUSP12, DUSP23, DVL2, E2F1, E2F3, ECI2, EFNA3, EGFR, EHMT1, EIF3J, EIF4E, ELF4, ELMOD2, ELOVL1, ELOVL5, EML4, EPB41L4B, ERBB2, ERBB3, ERG, ESR1, EYA4, EZH2, F11R, F2, FADS1, FADS2, FAR1, FBLN2, FBXW11, FCHO2, FERMT2, FGF2, FGF20, FMNL2, FNDC3A, FNDC3B, FRG1, FSTL1, FXR2, FYCO1, G6PD, GAK, GALNT1, GALNT7, GAS2L1, GBP3, GCH1, GEMIN2, GEMIN7, GFM1, GFPT1, GJA1, GLTP, GNA13, GNAI2, GNAI3, GNL3L, GNPDA2, GNPNAT1, GOLGA7, GPAM, GPD1, GPD2, GPSM2, GRIA2, GRPEL2, GSN, GSTM4, GTPBP3, GYS1, H3-3B, HACD2, HACD3, HADH, HADHB, HAND2, HARS1, HCN2, HCN4, HDAC4, HEBP2, HERPUD1, HES1, HIPK3, HMGA1, HMGA2, HMOX1, HNRNPM, HOXA1, HOXA5, HOXA7, HOXB8, HOXC8, HOXD10, HOXD8, HPS4, HSD17B12, HSDL1, HSPA14, HSPA1B, HTATIP2, HYAL3, IDH1, IFIT5, IFRD1, IGF1, IGF2BP1, IGF2R, IMPDH1, INPP5F, INSIG2, INSM1, IP6K2, IPO4, IQGAP1, IQGAP3, IRS1, ITGA2, ITGB1, ITGB4, ITPRID2, JADE1, JAK2, JUN, KANK1, KATNA1, KCNE1, KCNJ2, KCNN4, KCNQ1, KDM1B, KIF23, KIF2A, KIT, KLF5, KLHL12, KPNA3, KRAS, KRT85, LAMC1, LAMC2, LAMTOR3, LAMTOR5, LASP1, LATS2, LCLAT1, LDOC1, LIN28A, LIN7C, LITAF, LMNB1, LMNB2, LPL, LRP1, LRRC1, LRRC8A, LRRC8C, LTN1, LUC7L2, LUZP1, LY6K, LYPLA2, LZTFL1, MAD2L2, MAFB, MAGT1, MAN2A1, MAP3K8, MAPK12, MAPK14, MAPK7, MAT2A, MATR3, MBNL1, MCL1, MECP2, MEOX2, MET, MKRN1, MLEC, MLLT1, MMD, MOSPD2, MOV10, MPDU1, MPHOSPH9, MPZL1, MRC2, MRPS24, MRPS33, MSI2, MTARC1, MTHFD2, MTMR6, MTPN, MTRR, MTX1, MXD4, MXI1, MYB, MYBL1, MYCN, MYH9, MYLIP, MYO10, MYO1E, MYT1, NAA15, NAPG, NARS1, NCEH1, NCOA3, NEDD4, NEK6, NEK9, NELFCD, NETO2, NF2, NFIA, NFIC, NHERF2, NIN, NIPSNAP2, NOTCH1, NOTCH2, NPR3, NRP1, NT5C3A, NT5E, NUCB1, NUCLEOLIN, NUFIP2, NUP58, NXN, OAT, OSBPL7, OSBPL8, OTULINL, P4HA2, PAFAH1B2, PANX1, PAPSS2, PARP16, PDCD4, PDE3A, PDLIM5, PDLIM7, PEDS1-UBE2V1, PEX11B, PGC, PGM1, PGM2, PGRMC1, PGRMC2, PHC2, PHF19, PHLDB2, PICALM, PKM, PKN2, PLAG1, PLEKHB2, PLK1, PLOD3, PLP2, PLXND1, PNP, PODXL, POGK, POGLUT3, POLA2, POLD2, POLE3, POLE4, POLR2C, POLR2K, POLR3G, POU4F2, PPIB, PPIF, PPL, PPP1R7, PPP2R5C, PPP3CA, PPP5C, PRC1, PRIM1, PRKCI, PRPF40A, PRPS1, PRSS21, PSAT1, PTBP1, PTBP2, PTEN, PTGES3L-AARSD1, PTGFRN, PTGS2, PTMA, PTPA, PTPN12, PTPRF, PTPRJ, PTPRK, PTRH1, PTTG1IP, PURA, PWP1, PXDN, PXYLP1, RAB11FIP2, RAB23, RAB27B, RAB30, RAB34, RAB5C, RAB6A, RABGAP1L, RABL2A, RABL2B, RAD23B, RAI14, RARG, RARS1, RAVER2, RB1, RBM19, RBMS1, RCN2, RCOR1, RDH10, RELA, RFT1, RHEB, RHOB, RHOG, RNF138, RNF149, RNPEPL1, RPIA, RPP38, RRP8, RTN4, RYK, SAC3D1, SCAMP1, SCYL1, SDC4, SDCBP, SEC23A, SEC23IP, SEC24A, SEC62, SERP1, SERPINB5, SERPINB6, SERPINE2, SFXN1, SH2D4A, SH3BGRL3, SH3BP4, SHOC2, SHTN1, SIGMAR1, SLC12A2, SLC12A4, SLC15A4, SLC16A1, SLC16A3, SLC16A9, SLC17A5, SLC1A4, SLC22A5, SLC25A1, SLC25A13, SLC25A22, SLC25A23, SLC25A24, SLC25A30, SLC25A32, SLC30A1, SLC30A7, SLC38A1, SLC38A2, SLC38A5, SLC45A3, SLC4A10, SLC4A7, SLC60A2, SLC7A1, SLC7A11, SLC7A6, SLITRK1, SMAD1, SMAD3, SMAD5, SMAD6, SMC1A, SNAI2, SNAP23, SNAP29, SNX15, SNX19, SNX6, SP1, SPARC, SPCS3, SPRYD4, SPTLC1, SQSTM1, SRF, SRPRA, SRPRB, SRSF10, SRSF11, SRSF9, SSNA1, STK3, STK4, STOM, STRN, STX10, STX11, STX2, STX7, SUCLG2, SUFU, SURF4, SYCP1, SYNE1, SYNE2, SYNGR2, SYPL1, TAC1, TACSTD2, TAF9B, TAGLN2, TARBP1, TBC1D2, TBCA, TCL1A, TDG, TDP1, TEAD1, TERT, TFAP4, TGFB1, TGFBR2, THBS1, THEM4, TIMP3, TJP2, TM6SF1, TMCO1, TMED10, TMED2, TMED3, TMED7, TMEM109, TMEM14A, TMEM41B, TMEM43, TMEM59, TMEM87A, TMOD3, TMSB4X, TMT1A, TNFAIP1, TNFAIP2, TNFRSF10A, TNFRSF10B, TNFRSF21, TNFSF9, TOM1L1, TOMM34, TP53INP1, TPM1, TPM2, TPM3, TPM4, TPPP3, TRAM1, TRAPPC3, TRIM2, TRIM29, TRIM32, TRIM71, TRIP11, TRIP13, TRMT1, TRPV6, TTC7A, TTC8, TTC9C, TTK, TUBA1A, TUSC2, TWF1, TXN2, TXNDC12, TXNRD1, TYMS, UAP1, UBE2J1, UBE2S, UBE4A, UFL1, UGT8, UNC93B1, USP1, USP12, USP48, UST, UTP15, UTRN, VAMP3, VCAM1, VEGFA, VEZT, VPS39, VSNL1, VTI1B, WDFY1, WDR11, WDR82, WNT5A, XPO6, YIF1B, YWHAQ, ZBED3, ZBTB10, ZEB1, ZHX1, ZNF226, ZNF264, ZNF513, ZNF622
